Paper: PMC9632769
Source: Rummagene, which extracts columns of genes from supplementary tables. Genes are given as human symbols even where the study used another organism, and not in the table's order.

Column: pbio.3001845.s010.xlsx-Table_1_Bulk_RNAseq_mock_vs_inf-Name
Caption: differentially expressed genes at a 1.25-fold change (p value < 0.05) (S2C–S2E Fig and **S1 Table**)  List of differentially expressed genes in the bulk RNA-sequencing in mock vs SARS-CoV-2 infected BCO.A total of 477 genes are differentially expressed between mock and SARS-CoV-2 infected BCO (fold change 1.25, p value <0.05). The BCOs were analyzed 7 days post-infection.(XLSX)  Click here for additional data file
Genes (410): ABCA7, ABCC8, ACAP3, ACBD7, ACSS3, ACTN2, ADAM11, ADAM8, ADAMTS13, ADAMTSL4, ADCY6, ADM5, AFG1L, AGER, ALAD, AMH, AMIGO3, AMY2B, ANKLE1, ANKRD13B, ANO8, AOC2, AP1G2, ARFGAP1, ARGLU1, ARHGEF1, ARHGEF4, ARID3B, ARSG, ASIC3, ATAD3B, ATG16L2, ATP2A1, ATXN7L2, B2M, BAIAP2L2, BAIAP3, BICDL1, BPNT1, BRCA1, BRICD5, C10orf105, C16orf89, C1GALT1C1, C1orf54, C20orf204, C8orf82, CAPRIN2, CASKIN1, CATSPERG, CATSPERQ, CC2D1A, CCDC163, CCDC17, CCDC39, CCDC40, CCDC57, CCDC74A, CCDC78, CCDC88B, CCN2, CCNL2, CCNP, CDK1, CDK11A, CEBPD, CENPT, CFAP410, CFB, CFD, CFI, CHTF18, CIC, CLGN, CNN3, CNTN4, COL11A2, COL4A1, COL7A1, COLQ, CORO6, CPVL, CPXM2, CRACR2B, CROCC, CRTC2, CRYAB, CSF1, CTTN, CYP2D7, CYP2E1, DBF4B, DDX51, DENND3, DERA, DGAT1, DGKA, DGKQ, DHRS2, DIAPH1, DIP2A, DMKN, DMPK, DNAH10, DNAH2, DNHD1, DONSON, DOT1L, DRC4, DRD4, DUS4L, DUSP15, DXO, DYNC2I1, EBF4, ECEL1, ECM1, EFEMP2, EGLN3, EHBP1L1, EIF2B5, ENTREP3, EPHA10, ETV5, EZH2, F3, FAM107A, FAM193B, FBLN5, FBN1, FBXL6, FCHSD1, FGF17, FHOD1, FIRRM, FLNB, FOXP2, GARIN1A, GDF5, GDPD2, GDPD3, GFAP, GGT7, GIGYF1, GIPR, GMIP, GMPPB, GNB3, GOLGA8A, GOLGA8B, GP1BA, GRHL1, GRIP2, GSDMB, GTPBP3, HDAC10, HDAC7, HEXD, HGFAC, HIP1R, HLA-A, HLA-C, HLA-E, HNRNPU, HOOK2, HOXD3, HSF4, HSPA4L, HSPB8, IDUA, IFI44L, IFI6, IGIP, IGSF22, IL11RA, IL18BP, INF2, INTS3, ITGA7, ITM2A, JMJD7, KAT2A, KATNA1, KCND1, KCNH1, KCNH3, KCNT1, KIF26A, KIFC2, KLHL17, KLHL27, KLLN, KMT5C, KRTCAP3, L3MBTL1, LAS1L, LAT, LCAT, LCNL1, LENG8, LIME1, LMNTD2, LPAR2, LPCAT4, LRCH4, LRRC45, LRRCC1, LTB4R, LUC7L, LUC7L3, LY6G5B, LY6G6C, MAMDC4, MAPK12, MAPK13, MAPKBP1, MASP2, MAST1, MAT2A, MATCAP1, MBD6, MC1R, MCM6, MCM8, MICAL1, MICALL2, MKNK1, MLLT6, MLXIPL, MMP2, MPIG6B, MPV17L, MROH6, MST1, MTMR11, MUC1, MUC20, MVP, MXD3, MYO15A, MYO19, MYT1, NBEAL2, NEK6, NEURL4, NGFR, NHLH1, NICN1, NINL, NKTR, NLRC5, NPC1L1, NPHP4, NPIPA1, NPIPA5, NPIPB3, NR6A1, NRBP2, NRIP2, NUPR1, OMG, ONECUT2, OSBPL7, OVGP1, OXTR, P3H3, PABPN1, PAGR1, PAQR6, PARVA, PBX2, PCLO, PCSK7, PDCD10, PDE4C, PDE6B, PDGFC, PDIA2, PDZD2, PDZD7, PGGT1B, PGP, PHC1, PHYH, PI4KA, PIDD1, PIK3CD, PKD1, PLD6, PLEKHG5, PLGRKT, PLK5, PLXNA3, PMP2, PMP22, PNPLA7, PPFIA4, PPP1R13L, PRAM1, PRELP, PRKCG, PRRT2, PRSS53, PTCH2, PXDN, PYROXD1, RAB32, RAD51C, RAD52, RASSF7, RBM33, RFX1, RGL4, RHBDL1, RHOT2, RHPN1, RIOX2, RMND1, ROBO3, RPL36A, RPL39L, RSKR, RYR1, SAP25, SCNN1D, SCRT1, SEC31B, SEMA3B, SERHL2, SERINC4, SGK2, SGSM2, SGSM3, SH3BP1, SHISA7, SLC16A6, SLC25A29, SLC35D2, SLC6A6, SLC9A3, SLC9A5, SMARCD2, SMC2, SMTN, SNAI1, SP110, SPG7, SPP1, SRMS, SRRM3, SRRT, STARD13, STARD9, STAT1, STK11IP, STK32A, STK36, STRC, STXBP2, SYNGAP1, TAMALIN, TCAF2, TCHP, TCIRG1, TDRP, TEDC2, TESMIN, TFAP2E, TGFBI, TGM1, TINCR, TMEM120B, TMEM145, TMEM192, TMEM63A, TNC, TNFRSF25, TNK2, TONSL, TPST1, TRABD, TRIM46, TSC2, TSPOAP1, TSSK6, TTC27, TUBGCP6, UBAP1L, UCKL1, UNC13D, UNKL, USP53, UVSSA, VARS2, VEGFA, VSTM2B, VWA5B2, WDR62, WDR90, WNK4, WSB1, YJEFN3, ZDHHC23, ZGLP1, ZMYND10, ZNF296, ZNF333, ZNF442, ZNF692, ZNF726

Column: pbio.3001845.s013.xlsx-Sup_Fig_1_a-Unnamed_1; pbio.3001845.s013.xlsx-Sup_Fig_1_c-Unnamed_1
Caption: or the supplementary materials and methods. Raw data for each figure is located in **S1 Data**  Raw data related to each individual figure.(XLSX)  Click here for additional data file
Genes (5): ACE2, BSG, DPP4, NRP1, TMPRSS2
